Paper: PMC6362041
Source: Rummagene, which extracts columns of genes from supplementary tables. Genes are given as human symbols even where the study used another organism, and not in the table's order.

Column: 41598_2018_37940_MOESM2_ESM.xlsx-Supplementary_Data_11-Gene
Caption: Supplementary Datasets 1–13
Genes (22): CXADR, NAAA, UVRAG, TMCC2, PDSS2, SSR2, ACAD11, EEF1D, LZTR1, KIF23, NR1I3, REX1BD, EGR1, ATG2B, VNN1, EFNB3, PROZ, FCGR3A, PGM5, BMPR1A, OR5M11, MYOZ3

Column: 41598_2018_37940_MOESM2_ESM.xlsx-Supplementary_Data_12-search_term; 41598_2018_37940_MOESM2_ESM.xlsx-Supplementary_Data_12-match_term; 41598_2018_37940_MOESM2_ESM.xlsx-Supplementary_Data_12-gene
Caption: Supplementary Datasets 1–13
Genes (19): SIRT3, PROZ, FCGR3A, UGT2B15, NR1I3, HSD11B1, GPX4, NADSYN1, GSS, NMNAT1, GPX2, KCNJ3, NAAA, ALCAM, BMPR1A, NAMPT, GSTP1, SIRT1, NUDT9
